Gene lists read by software from the paper's tables and supplementary files (Rummagene). Names were converted to human gene symbols, whatever the organism studied; row order is not kept.

Genes (643): A2M, ACAA2, ACKR1, ACSL3, ACTA2, ACTG1, ACTR10, ADGRG1, ADIRF, AEBP1, AGPAT3, AIF1L, AKT2, ALDH3A2, ALDH9A1, ANAPC13, ANAPC16, ANXA3, APEX1, APLP2, APMAP, APOD, APOL1, APP, ARF1, ARF4, ARFIP2, ARG2, ARL4D, ARL6IP4, ARL6IP5, ARMCX2, ASAH1, ASAP2, ASAP3, ASPH, ATP13A4, ATP1A1, ATP1B1, ATP2A2, ATP5F1B, ATP5F1C, ATP5IF1, ATP5MC1, ATP5MC3, ATP5MJ, ATP5MK, ATP5PD, ATP6AP2, ATP6V0E2, ATPAF1, ATRX, BCAP29, BCL7C, BDH2, BEX2, BEX3, BGN, BMP7, BMP8A, C16orf89, C1QA, C1R, C3, C7, CALM2, CALR, CAMSAP2, CANX, CASC3, CAT, CAV2, CBR1, CCDC80, CCL19, CCL21, CCND2, CCT7, CD164, CD24, CD52, CD74, CD79A, CDC37, CDC50B, CDH1, CDK2AP2, CERS5, CFD, CFH, CHCHD2, CHMP1B, CITED2, CKB, CLDN3, CLDN4, CLDN7, CLIC3, CLIC6, CMTM4, CMTM6, CNDP2, COA3, COA8, COL18A1, COL1A2, COL6A1, COL9A3, COPA, COPRS, COTL1, COX14, COX17, COX20, COX4I1, COX5A, COX5B, COX6A1, COX6C, COX7B, COX7C, COX8A, COXFA4, CPE, CPQ, CRABP1, CREB3L2, CRELD2, CRIM1, CROT, CRYAB, CSGALNACT1, CST3, CSTB, CTNND1, CTSB, CTSH, CUEDC2, CXCL12, CYSTM1, DAPK2, DAPL1, DAZAP2, DBI, DCAF11, DCN, DCTN1, DDIT3, DDR1, DDT, DERL2, DGKI, DHRS3, DHRS7, DIO1, DIO2, DLD, DMAC1, DMKN, DNAJB11, DNAJC15, DNAJC30, DNASE2, DPP7, DSP, DUOX1, DUOX2, DUOXA2, DYNLRB1, DYNLT1, ECRG4, EFEMP1, EFNA1, EGR2, EHD2, EIF4A3, ELMO1, EMP1, ENPP1, EPCAM, ERO1A, ERRFI1, EVL, EXOC7, EZR, FAAP20, FABP4, FAM167A, FAU, FBLN1, FBLN2, FBXO11, FBXO7, FBXO9, FCGBP, FCGRT, FES, FGFRL1, FHDC1, FKBP1A, FKBP4, FNDC1, FOXE1, FTH1, FURIN, FUS, FZD1, G6PD, GADD45B, GADD45GIP1, GATAD1, GCSH, GDI2, GHITM, GLB1, GNAI2, GNAS, GNG11, GNG5, GOLGA8B, GOT1, GPD1L, GPRC5A, GPRC5C, GPSM3, GPX3, GPX4, GRIN2C, GSN, GSTK1, GSTP1, GTF3C6, H1-2, HADH, HDAC1, HDAC3, HDAC5, HEBP1, HERC2, HES1, HGD, HHEX, HINT1, HIRA, HLA-B, HLA-DMA, HLA-DPA1, HLA-DPB1, HLA-DRA, HLA-DRB1, HLA-E, HMGCR, HMGCS1, HMGN1, HMGN3, HNRNPA1, HOPX, HSBP1, HSDL1, HSP90B1, HSPA4, HSPA5, HSPA9, HSPB1, HSPD1, HSPE1, HTATSF1, HYAL2, HYOU1, IARS1, ID1, ID3, ID4, IFITM3, IFT25, IFTAP, IGFBP6, IGFBP7, IL6ST, ISG20, ITGB2, ITPA, ITSN2, IVD, IYD, JCHAIN, JUN, JUP, KCNJ15, KCNJ16, KCNQ1, KCTD2, KIAA2013, KIF22, KLF5, KMT2E, KRT10, KRT18, KRT7, KRT8, LAMP1, LAMTOR1, LAMTOR3, LAMTOR5, LAPTM5, LARP4B, LDHA, LDOC1, LGALS1, LIPG, LPCAT2, LRP2, LRP8, LSM14A, LSM4, LSR, LUM, MAF, MAL2, MALL, MALSU1, MAN1A1, MANF, MAOA, MAP1LC3B, MAT2A, MATN2, MBTPS1, MCRS1, METTL9, MGAT1, MGP, MGST1, MGST3, MICAL1, MICOS10, MLEC, MLLT1, MMAB, MORN2, MRPL52, MRPL57, MRPS6, MT-ATP6, MT-CO1, MT-CO3, MT-ND1, MT-ND3, MT1E, MT1F, MT1G, MT1H, MT1M, MT1X, MT2A, MTCH1, MTERF4, MTIF3, MVP, MXRA7, MYH14, MYL12B, MYL9, MYO9B, MZB1, MZT2A, NAA10, NABP2, NARS1, NCSTN, NDFIP1, NDUFA1, NDUFA5, NDUFAB1, NDUFB1, NDUFB10, NDUFB2, NDUFB4, NDUFC1, NDUFC2, NDUFV3, NEBL, NEDD4L, NHERF2, NIPAL3, NIPSNAP2, NKX2-1, NMB, NNMT, NOTCH3, NPC2, NPDC1, NPNT, NQO1, NR1D2, NT5C2, NTRK2, NUCB1, NUDT16, NXF1, OAT, OBSL1, OCLN, OPTN, PARM1, PARP6, PAX8, PCBD1, PCBP2, PCP4, PDE1A, PDE8B, PDIA3, PDIA4, PDIA6, PDK4, PDLIM1, PDLIM5, PEBP1, PEF1, PERP, PEX19, PFKFB2, PFN2, PGD, PGF, PI16, PKD1, PKHD1L1, PLEC, PLEKHB2, PLEKHH1, PLEKHO1, PLPP1, PLPP3, POMP, POR, PPA1, PPDPF, PPIC, PPIF, PPP1R14C, PRCP, PRDX1, PRDX3, PRDX6, PRELP, PRKAR1A, PRPF8, PSMB10, PSMB5, PSME4, PTGDS, PTPN6, PTPRG, PTPRM, PTPRN2, PTTG1, PTTG1IP, PXK, PXN, RAB18, RAB25, RAB4A, RAB6A, RAP1GAP, RBM47, RBMS3, RBPMS, RCBTB1, REEP5, REPIN1, RETREG2, RGL3, RGS1, RIPOR1, RNASE1, RNPEPL1, ROCK2, RPL13A, RPL18A, RPL28, RPL32, RPL35, RPL36, RPLP1, RPLP2, RPN2, RPRD2, RPS10, RPS11, RPS17, RPS18, RPS19, RPS5, RPS8, RPS9, RRBP1, RSRP1, RTN3, RUFY3, S100A13, S100A14, S100A4, S100A6, SALL1, SAP18, SARAF, SAT1, SCUBE3, SDC2, SDCCAG8, SDHD, SEC11C, SEC61G, SEC63, SELENBP1, SEPTIN2, SERPINF1, SFRP4, SGPP2, SH3YL1, SHISA2, SHLD2, SIAE, SKP1, SLC20A2, SLC25A15, SLC25A23, SLC25A29, SLC25A3, SLC25A39, SLC26A4, SLC26A7, SLC41A1, SLC43A3, SLC4A5, SLC5A5, SLC7A2, SLIRP, SMAD9, SMC1A, SMIM5, SMOC2, SNRPD3, SNU13, SNX5, SNX9, SORBS2, SORD, SPAG9, SPARCL1, SPINT2, SPTBN1, SQSTM1, SRP9, SSR4, ST13, ST14, ST3GAL5, ST6GAL2, STRAP, SUN2, SWAP70, TACC1, TAGLN, TALDO1, TCEAL9, TCTA, TCTN3, TFF3, TG, TIMP1, TKT, TM2D1, TM4SF1, TMBIM1, TMBIM6, TMCO1, TMED4, TMED7, TMEM14B, TMEM167B, TMEM171, TMEM203, TMEM50B, TMEM80, TMEM87A, TMSB10, TMSB4X, TMT1A, TMX4, TNFRSF11B, TNFRSF12A, TNS2, TNXB, TOR1AIP2, TPCN1, TPD52, TPM2, TPMT, TPO, TRIB1, TRIM8, TRIOBP, TRIP12, TSHR, TSPAN1, TSPAN13, TSPAN3, TSTD1, TUBA1B, TXN, TXNL1, UBA52, UBE2G1, UBE2Z, UBXN4, UCHL3, UPK3BL1, UQCC5, UQCR10, UQCRC2, USP22, USP54, VAPA, VAPB, VDAC2, VEGFA, VPS13C, WDR72, WFDC2, WIPF1, WSCD2, YAP1, YBX3, YME1L1, YWHAE, ZBTB4, ZFP36L1, ZFYVE21, ZNF148, ZNF219
Column: 41467_2024_50192_MOESM6_ESM.xlsx-T5-gene

Genes (212): A1BG, AIF1, AIF1L, ALKBH7, APOC1, APOE, ATP1A1, ATP6V1F, B2M, BBLN, BMP8A, BST2, C12orf57, C1QA, C1QB, C1QC, C1R, C3, CALR, CANX, CAVIN1, CCL19, CCL21, CCL5, CCN2, CD14, CD3D, CD52, CD53, CD68, CD74, CD79A, CFB, CIAO2B, COPS9, CORO1A, CREB3L2, CTSH, CTSS, CXCL10, CXCL9, CYBA, DAPL1, DBI, DDT, DERL3, DIO1, DNPH1, DUSP1, EEF1D, EGR1, ELOB, ETHE1, FAU, FCER1G, FCGBP, FHL1, FOSB, FXYD5, GBP2, GPX4, GUK1, HBA1, HBA2, HBB, HCST, HES1, HLA-A, HLA-B, HLA-C, HLA-DMA, HLA-DOA, HLA-DPA1, HLA-DPB1, HLA-DQA1, HLA-DQB1, HLA-DRA, HLA-DRB1, HLA-DRB5, HLA-E, HLA-F, HSP90B1, ID4, IFI30, IFITM1, IFITM3, IL32, IRF1, ITGB2, JCHAIN, JUN, KCNJ16, KLF6, LAP3, LAPTM5, LCP1, LIMD2, LIME1, LSM7, LSP1, LST1, LTB, LYZ, MDK, MIF, MMP9, MT-ND1, MT-ND2, MT1H, MT2A, MTCH1, MTLN, MUC1, MVP, MXRA7, MZB1, NCF1, NCOR2, NDUFB11, NDUFB2, NKG7, NMB, NME2, NPC2, NR4A1, NUPR1, OAZ1, PAX8, PDE8B, PDZK1IP1, PEBP1, PHPT1, PKHD1L1, PLAAT4, PLPP3, PSMB10, PSMB8, PSMB9, PSME1, PSME2, PTGDS, PYCARD, RAC2, RNASEK, RPL10, RPL12, RPL13, RPL18, RPL18A, RPL28, RPL29, RPL35, RPL36, RPL41, RPL8, RPLP1, RPLP2, RPS10, RPS12, RPS13, RPS14, RPS15, RPS15A, RPS16, RPS19, RPS2, RPS21, RPS26, RPS27, RPS28, RPS29, RPS5, RPS7, RPS8, RPS9, S100A10, S100A11, S100A4, SDC2, SEC62, SELENOM, SERPINA1, SFTPB, SH3BGRL3, SLC25A5, SLC26A4, SLC26A7, SLC34A2, SLC5A5, SMOC2, SOD2, SPARC, SPP1, SRGN, SSR4, STAT1, TAP1, TFF3, TG, TIMP1, TIMP3, TMEM176B, TMSB10, TMSB4X, TNFRSF14, TPO, TRIB1, TYROBP, UQCR11, UQCRQ, VEGFA, WARS1
Column: 41467_2024_50192_MOESM7_ESM.xlsx-TFC_DE_T1_vs_All-gene

Genes (40): ACTA2, ADIRF, AEBP1, APOD, CCL21, CD24, CFD, COL6A2, CRIP1, CXCL14, CYBA, DCN, DES, FBLN1, FBLN2, FLNA, GSN, IGFBP6, LGALS1, MFAP4, MGP, MYL9, PI16, PLAC9, PTGDS, RARRES2, RNASE1, RPL18, RPL18A, RPL35, RPL36, RPLP1, RPS9, S100A4, SFRP2, SNCG, TAGLN, TG, TNXB, TPM2
Column: 41467_2024_50192_MOESM8_ESM.xlsx-C0-gene

Genes (38): ACTR2, AHNAK, APOD, ARF6, AZIN1, CERT1, CHP1, DCN, DDX6, EGR1, EIF5B, ERLEC1, FNTA, GOLGA8A, HBA1, HBA2, HBB, HNRNPR, IK, IL6ST, IST1, ITSN2, LIFR, MAX, MPHOSPH8, MT-ATP8, MT-ND5, NKTR, OGA, PCM1, PECAM1, RBM25, RGS5, RTF2, SFRP4, SORBS2, SPARCL1, VEGFA
Column: 41467_2024_50192_MOESM8_ESM.xlsx-C1-gene

Genes (40): APLP2, B2M, CD24, CKB, CLDN3, CLDN4, CLIC3, COX7C, CSTB, CTSB, CYSTM1, DAPL1, DBI, GPX3, HOPX, HSBP1, HSPA5, ID1, KRT8, MGST1, MT1E, MT1F, MT1G, MT1H, MT1X, NDUFB2, NDUFC2, NPC2, PCP4, PEBP1, SAT1, SPINT2, TFF3, TG, TPO, TSHR, TSPAN1, TSTD1, WARS1, WFDC2
Column: 41467_2024_50192_MOESM8_ESM.xlsx-C2-gene

Genes (37): ADGRG1, ATP1A1, ATP1B1, CALR, CD24, CHCHD10, CTSB, DIO2, EPCAM, FCGBP, GNAS, HES1, HOPX, HSP90B1, HSPA5, ID4, INPP5J, IYD, KRT18, MT1F, MT1G, MT1X, MTCH1, PAX8, PDIA6, PEBP1, PRDX1, RBM47, SLC26A4, SLC26A7, SORD, SPINT2, TG, TMT1A, TPO, TSHR, TSPAN1
Column: 41467_2024_50192_MOESM8_ESM.xlsx-C3-gene

Genes (37): APOC1, ARHGDIB, CCL19, CD37, CD3D, CD52, CD53, CD69, CD74, CD79A, CD79B, CORO1A, CXCL13, CXCR4, FDCSP, FXYD5, HLA-DQA1, IFI30, ISG20, LIMD2, LSM7, LTB, LYZ, MMP9, MS4A1, NCF1, NCOR2, PFN1, PTGDS, PTPRC, RAC2, RPL28, RPLP1, RPS21, RPS28, RPS4Y1, SRGN
Column: 41467_2024_50192_MOESM8_ESM.xlsx-C4-gene

Genes (38): ATN1, CAPN2, CAPZA1, CHCHD10, CHKB, DHX15, DNAJC7, FBLN5, GOLGB1, IGFBP5, KLHDC8B, MCRS1, MMP2, NUCB2, NUCKS1, PA2G4, PCNA, PCNP, PDCD4, PEF1, PIN4, PLAT, PPP1R10, PRRC2C, PSMC5, SAT2, SLC35F6, SLC44A1, SNX1, SON, SPRYD3, SYNE2, TCEA1, TMEM43, TOP1, TTC3, UBL7, USP22
Column: 41467_2024_50192_MOESM9_ESM.xlsx-V0-gene

Genes (40): ACTA2, ACTG2, ADIRF, AEBP1, BGN, CALD1, CCDC3, CNN1, COL1A2, CSRP1, DES, DSTN, EPAS1, FLNA, FN1, HSPB6, INMT, ITGB1, KCNMB1, LGALS1, LMOD1, MFGE8, MGP, MUSTN1, MYH11, MYL9, MYLK, PLN, PPP1R12B, PPP1R14A, S100A4, SNCG, STOM, SYNPO2, TAGLN, TIMP2, TM4SF1, TPM2, TUBA1A, VWF
Column: 41467_2024_50192_MOESM9_ESM.xlsx-V1-gene

Genes (39): CALR, CD24, CLDN4, CLDN7, CLIC3, CTSB, CYSTM1, DAPL1, FCGBP, GPRC5A, GPX3, HSPA5, JUP, KIF22, KRT7, KRT8, MT1F, MT1G, MT1H, MT1X, MTCH1, NDUFB2, NPC2, NQO1, PAX8, PEBP1, S100A14, SAT1, SLC25A29, SORD, SPINT2, TFF3, TG, TNFRSF12A, TPO, TSPAN1, TSTD1, TXNL1, WFDC2
Column: 41467_2024_50192_MOESM9_ESM.xlsx-V2-gene

Genes (36): ARHGDIB, CCL4, CCL4L2, CCL5, CD37, CD3D, CD3E, CD48, CD52, CD69, CD79A, CORO1A, CXCR4, EEF1B2, FXYD5, GZMK, LIMD2, LTB, MS4A1, NCF1, NCOR2, RAC2, RPL28, RPLP2, RPS10, RPS12, RPS15, RPS15A, RPS2, RPS21, RPS26, RPS27, RPS28, RPS4Y1, RPS7, SELL
Column: 41467_2024_50192_MOESM9_ESM.xlsx-V3-gene

Genes (40): ACKR1, ADGRL4, AQP1, CALCRL, CAV1, CD93, CDH5, CLEC14A, CLIC4, CRIP2, CXCL2, DEPP1, EFHD1, EGFL7, EPAS1, FN1, GJA5, HEG1, HYAL2, ICAM2, ID1, IFI27, IFITM2, JAG1, KCTD12, MMRN2, MUSTN1, PECAM1, PLN, PLPP1, PODXL, PTPRB, RAMP2, RAMP3, SRGN, STOM, THBD, TM4SF1, VWF, ZFP36
Column: 41467_2024_50192_MOESM9_ESM.xlsx-V4-gene

Genes (491): ABRACL, ACAP1, ACTR2, ACTR3, AFF3, AKNA, AKR1B1, ALOX5AP, ANAPC16, ANP32A, ANP32B, ANXA6, ARHGAP45, ARHGAP9, ARHGDIA, ARHGDIB, ARHGEF1, ARPC1B, ARPC2, ARPC3, ARPC5, ARPC5L, ATP2A3, ATP5F1B, ATP5MF, ATP5MG, ATP5PB, ATP6V1G1, BACC1, BANK1, BAX, BCAS4, BCL2A1, BIK, BIN1, BIN2, BIRC3, BLK, BTF3, BTG1, BUB3, C11orf58, C16orf89, CALM3, CAP1, CAPZB, CARD16, CBX3, CCDC85B, CCL18, CCL19, CCL21, CCM2, CCND3, CCR7, CCT3, CCT4, CCT8, CD19, CD2, CD22, CD24, CD247, CD27, CD37, CD3D, CD3E, CD40, CD48, CD52, CD53, CD6, CD69, CD79A, CD79B, CD83, CD9, CD99, CDC123, CFL1, CHCHD2, CHMP7, CHURC1, CIB1, CIRBP, CLDN4, CLEC2D, CNBP, CNN2, CNOT1, CNPY3, COMMD6, CORO1A, COTL1, COX17, COX5A, CR2, CRYAB, CSK, CSKMT, CSNK2B, CSTA, CTSC, CTSH, CXCL13, CXCR4, CXCR5, CYB561A3, CYFIP2, CYTH1, CYTIP, DAPL1, DAZAP2, DBNL, DCK, DDX24, DDX39A, DDX5, DEF6, DENND2D, DGKA, DOCK8, DUT, DYNLL1, EEF1B2, EHD1, EIF2S3, EIF3F, EIF3H, EIF3I, EIF3K, EIF3L, EIF4A1, EIF4A2, EIF4B, ELOVL5, ENO1, ENPP2, ERH, ERP29, ETS1, EVL, EWSR1, EZR, FABP5, FAM107B, FBL, FCER2, FCMR, FCRLA, FDCSP, FERMT3, FKBP1A, FLI1, FSCN1, FUCA1, FUS, FXYD5, FYB1, GDI2, GGA2, GHITM, GIMAP4, GIMAP5, GIMAP7, GMFG, GPR183, GPSM3, GPX3, GRAP, GRB2, GRK2, GTF3A, GYPC, GZMK, H2AZ1, H2AZ2, H3-3A, H3-3B, HCLS1, HCST, HDAC1, HIGD2A, HINT1, HLA-DOB, HLA-DRB5, HMGA1, HMGB1, HMGB2, HMGN1, HMGN2, HNRNPA0, HNRNPA1, HNRNPA2B1, HNRNPA3, HNRNPC, HNRNPD, HNRNPDL, HNRNPF, HNRNPH1, HNRNPH3, HNRNPK, HNRNPM, HNRNPU, HSP90AA1, HSP90AB1, HSPA8, HSPD1, HSPE1, HVCN1, ICAM3, IER2, IER3, IFITM1, IFITM2, IKZF1, IL16, IL2RG, IL7R, ILF2, ILF3, IMP3, INPP5D, IRAG2, IRF8, ISG20, ITGB2, ITM2A, IYD, JAK1, JAK3, JPT1, JUNB, KRT18, KRT7, KRT8, LAPTM5, LAT, LAT2, LBH, LBR, LCK, LCP1, LDHB, LEPROTL1, LGALS2, LIMD2, LPXN, LSM2, LSM6, LSM7, LSP1, LTB, LY86, MACROH2A1, MAGOH, MAP4K1, MARCKSL1, MAT2B, MBNL1, MCM3, MCM5, MCM7, MEF2B, MGP, MGST1, MICOS10, MMP9, MOB1A, MOB3A, MRPL16, MRPL23, MRPL51, MRPS21, MS4A1, MSN, MT1E, MT1G, MT1H, MT1X, MYH9, MYL12A, NAP1L1, NASP, NCF1, NCOR2, NDUFA1, NDUFA12, NDUFB1, NEDD8, NHP2, NME1, NONO, NOP10, NOP53, NPM1, NSA2, NUCLEOLIN, NUPR1, OGA, OTOS, PA2G4, PABPC1, PAPOLA, PARK7, PARP1, PASK, PAX8, PCNA, PCP4, PDCD6, PFDN2, PFN1, PGAM1, PGK1, PGLS, PHB2, PIK3CD, PIK3IP1, PIP4K2A, PKM, PLA2G2D, PLEK, POLD4, POLE4, POLR2G, POU2AF1, PPIA, PPP1CA, PPP1CC, PPP1R18, PPP2R5C, PPP6R1, PRELID1, PRKCH, PRMT1, PRR13, PSMA2, PSMA7, PSMB2, PSMB3, PSMB4, PSME2, PTBP1, PTGDS, PTGES3, PTK2B, PTPN6, PTPN7, PTPRC, RAB8B, RAC2, RAN, RANBP1, RAP1B, RASGRP2, RASSF2, RASSF5, RBBP4, RBIS, RBM3, RBM38, RBM8A, RBMX, RBX1, RCSD1, REX1BD, RFTN1, RGS10, RGS13, RGS19, RHOF, RHOG, RHOH, RIPOR2, RNASE1, RNF7, RNPS1, RPA3, RPL10A, RPL22L1, RPL23, RPL36AL, RPS10, RPS17, RPS4Y1, RRM2, S100A1, SARAF, SASH3, SELENOH, SELL, SEPTIN1, SEPTIN6, SEPTIN7, SEPTIN9, SERBP1, SERP1, SET, SF3B1, SFPQ, SH3BGRL, SHMT2, SIPA1, SIT1, SLC25A3, SLC25A5, SMAP2, SNRPA, SNRPB, SNRPC, SNRPD1, SNRPD2, SNRPD3, SNRPE, SNRPF, SNRPG, SNU13, SNX3, SOD1, SPIB, SPOCK2, SRGN, SRSF2, SRSF3, SRSF5, SRSF7, STAG3, STK17A, STK17B, STMN1, SUB1, SUMO2, SUN2, SUSD3, SYNGR2, SYPL1, TAGLN2, TBC1D10C, TBCA, TCF7, TCL1A, TFF3, TG, TGFB1, TIGIT, TIMM10, TLN1, TMA7, TMC6, TMC8, TMEM256, TNFAIP8, TNFRSF13C, TOMM5, TOMM6, TOMM7, TPM3, TPM4, TPO, TRAF3IP3, TRAPPC1, TRAPPC5, TRMT112, TSHR, TUBA1B, TUBB, TXNL4A, UBE2C, UBE2D2, UBE2D3, UBE2I, UBE2N, UCP2, UQCR10, UQCRC2, UQCRH, UXT, VASP, VCAM1, VPREB3, WARS1, WDFY4, WDR1, WFDC2, WIPF1, XRCC6, YPEL3, YWHAB, YWHAZ, ZNF706
Column: 41467_2024_50192_MOESM10_ESM.xlsx-I0-gene

Genes (939): AAMP, ABRACL, ACAP1, ACO2, ACP1, ACTG1, ACTR2, ACTR3, ADAR, ADGRE5, AK2, AKR1A1, AKR1B1, ANAPC11, ANAPC16, ANP32A, ANP32B, ANXA2, ANXA5, ANXA6, ANXA7, AP2M1, AP2S1, APEX1, APH1A, APLP2, APMAP, APOC1, APOE, ARF1, ARHGAP45, ARHGDIA, ARHGDIB, ARHGEF1, ARL6IP4, ARL6IP5, ARLN, ARPC1B, ARPC2, ARPC3, ARPC4, ARPC5, ASAH1, ATF4, ATOX1, ATP1A1, ATP2A3, ATP5F1B, ATP5F1C, ATP5F1E, ATP5IF1, ATP5MC1, ATP5MC2, ATP5MC3, ATP5ME, ATP5MF, ATP5MG, ATP5MJ, ATP5MK, ATP5PB, ATP5PD, ATP5PF, ATP5PO, ATP6AP2, ATP6V0B, ATP6V0C, ATP6V0E1, ATP6V1E1, ATP6V1F, ATP6V1G1, ATRAID, AUP1, AURKAIP1, BACC1, BANF1, BAX, BCAS4, BEX3, BLK, BLOC1S1, BRD2, BRK1, BSG, BST2, BTF3, BTG1, BTG2, BUD31, BZW1, C11orf58, C12orf57, C19orf53, C1R, C9orf78, CALM1, CALM2, CALM3, CALR, CANX, CAP1, CAPG, CAPNS1, CAPZB, CASP4, CBX3, CCDC12, CCL18, CCL19, CCL21, CCM2, CCND2, CCND3, CCNI, CCT3, CCT4, CCT5, CCT6A, CCT7, CCT8, CD164, CD19, CD22, CD24, CD247, CD27, CD37, CD3D, CD3E, CD40, CD44, CD46, CD48, CD52, CD53, CD59, CD63, CD68, CD69, CD79A, CD79B, CD81, CD8A, CD9, CDC37, CDC42, CDK2AP2, CDKN1A, CDV3, CFL1, CHCHD1, CHCHD10, CHCHD2, CHCHD5, CHD4, CHMP2A, CHMP4A, CHURC1, CIAO2B, CIB1, CIRBP, CKLF, CLDN3, CLDN4, CLIC1, CLNS1A, CLSTN1, CLTA, CLU, CNBP, CNN2, CNOT1, CNPY3, COMMD6, COPE, COPS9, COPZ1, CORO1A, COTL1, COX14, COX16, COX17, COX4I1, COX5A, COX5B, COX6A1, COX6B1, COX6C, COX7A2, COX7B, COX7C, COX8A, COXFA4, CR2, CRYAB, CSDE1, CSK, CSKMT, CSNK2B, CSTB, CTDSP1, CTSA, CTSB, CTSC, CTSD, CTSH, CTSL, CTSS, CUTA, CXCL10, CXCL13, CXCL9, CXCR4, CYCS, CYSTM1, DAD1, DAPL1, DAZAP2, DBI, DBNL, DCTN3, DDT, DDX17, DDX24, DDX39A, DDX39B, DDX3X, DDX5, DHRS7, DMAC1, DNAJA1, DNAJC15, DNAJC4, DNPH1, DPP7, DRAP1, DUT, DYNC1H1, DYNLL1, DYNLRB1, ECH1, ECHS1, EDF1, EEF1B2, EEF2, EFHD2, EGR1, EHD1, EIF1, EIF2S2, EIF2S3, EIF3E, EIF3F, EIF3G, EIF3H, EIF3I, EIF3K, EIF3L, EIF3M, EIF4A1, EIF4A2, EIF4B, EIF4G1, EIF4G2, EIF4H, EIF5A, ELOVL1, ELOVL5, EMC4, ENO1, ENSA, ENY2, ERGIC3, ERH, ERP29, ESD, EVL, EWSR1, EZR, FABP5, FAM107B, FBL, FCER2, FCMR, FCRLA, FDCSP, FERMT3, FIS1, FKBP1A, FLNA, FLOT2, FUCA1, FUS, FXYD5, GABARAP, GABARAPL2, GADD45B, GANAB, GBP1, GDI2, GGA2, GHITM, GIMAP7, GLUL, GMFG, GNAI2, GNAS, GNB1, GNB2, GNG5, GPNMB, GPSM3, GPX3, GPX4, GRB2, GRK2, GRN, GSTK1, GSTO1, GTF2I, GTF3A, GTF3C6, H2AZ2, H3-3A, H3-3B, HADHA, HCLS1, HCST, HDAC1, HIF1A, HIGD2A, HINT1, HLA-DMA, HLA-DMB, HLA-DOA, HLA-DOB, HLA-DPA1, HLA-DQA1, HLA-DQB1, HLA-DRA, HLA-F, HMGB1, HMGB2, HMGN1, HMGN2, HMGN3, HNRNPA0, HNRNPA1, HNRNPA2B1, HNRNPA3, HNRNPC, HNRNPD, HNRNPDL, HNRNPF, HNRNPH1, HNRNPH3, HNRNPK, HNRNPM, HNRNPU, HOPX, HSBP1, HSP90AA1, HSP90AB1, HSP90B1, HSPA5, HSPA8, HSPA9, HSPB1, HSPD1, HSPE1, HVCN1, ICAM3, ID3, IER2, IER3, IFI16, IFI27L2, IFI30, IFITM1, IFITM2, IL16, IL2RG, ILF2, ILF3, IMP3, IMPDH2, IRF1, IRF8, IRF9, ISCU, ISG20, ITGB2, ITM2A, JTB, JUNB, JUND, KDELR1, KIF22, KRT18, KRT7, KRT8, KRTCAP2, KXD1, LAMP1, LAMTOR1, LAMTOR2, LAMTOR5, LAP3, LAPTM4A, LAPTM5, LBH, LCK, LCP1, LDHA, LDHB, LGMN, LIMD2, LIPA, LITAF, LRP10, LSM2, LSM3, LSM4, LSM5, LSM6, LSM7, LSM8, LSP1, LTAP1, LTB, LY6E, LY86, LYZ, M6PR, MACROH2A1, MAGOH, MARCKSL1, MAT2A, MAT2B, MBNL1, MCL1, MDH1, MDH2, MDK, MEA1, MGAT1, MGST1, MGST3, MICOS10, MIEN1, MLF2, MMP9, MOB1A, MORF4L1, MRPL14, MRPL20, MRPL23, MRPL27, MRPL33, MRPL40, MRPL43, MRPL51, MRPL52, MRPL54, MRPL57, MRPS11, MRPS21, MRPS24, MRPS26, MRPS34, MRPS6, MRPS7, MS4A1, MS4A6A, MSN, MT-ND5, MT1F, MT1X, MTCH1, MYDGF, MYH9, MYL12A, MYL12B, MZT2A, MZT2B, NAA38, NAGK, NAP1L1, NAP1L4, NAPA, NCF1, NCOR2, NDUFA1, NDUFA11, NDUFA12, NDUFA2, NDUFA3, NDUFA5, NDUFA6, NDUFA7, NDUFAB1, NDUFAF3, NDUFAF8, NDUFB1, NDUFB10, NDUFB11, NDUFB2, NDUFB3, NDUFB4, NDUFB5, NDUFB6, NDUFB8, NDUFB9, NDUFC1, NDUFC2, NDUFS3, NDUFS5, NDUFS6, NDUFS8, NDUFV1, NDUFV2, NEDD8, NFKBIA, NHERF1, NHP2, NINJ1, NME1, NME2, NME3, NOL7, NONO, NOP10, NOP53, NPC2, NPM1, NSA2, NUCLEOLIN, OAZ1, OCIAD1, OCIAD2, OGA, OS9, OST4, OTUB1, OXA1L, P4HB, PA2G4, PABPC1, PAPOLA, PARK7, PARP1, PARP14, PAXX, PBXIP1, PCBP1, PCBP2, PCNA, PCNP, PCP4, PDAP1, PDCD4, PDCD5, PDCD6, PDIA3, PDIA6, PDLIM1, PEBP1, PET100, PFDN1, PFDN2, PFDN5, PFN1, PGAM1, PGK1, PGLS, PHB1, PHB2, PHPT1, PIK3IP1, PIN1, PKM, PLAAT4, PLD3, PLEK, PLEKHJ1, PLEKHO1, PLXNB2, PMPCB, PMVK, PNKD, PNRC1, POLD4, POLE4, POLR1D, POLR2E, POLR2F, POLR2G, POLR2I, POLR2J, POLR2K, POLR2L, POMP, POU2AF1, PPA1, PPCS, PPDPF, PPIA, PPIB, PPP1CA, PPP1CC, PPP1R18, PPP2CA, PPP2R1A, PPP2R5C, PPP6R1, PRDX1, PRDX2, PRDX3, PRDX5, PRDX6, PRELID1, PRKCH, PRMT1, PRNP, PRPF8, PRR13, PSAP, PSENEN, PSMA1, PSMA2, PSMA3, PSMA4, PSMA6, PSMA7, PSMB1, PSMB10, PSMB2, PSMB3, PSMB4, PSMB5, PSMB6, PSMB7, PSMB8, PSMB9, PSMC1, PSMC4, PSMC5, PSMD2, PSMD3, PSMD8, PSME1, PSME2, PSMF1, PTBP1, PTGDS, PTGES3, PTPN6, PTPRC, PTTG1, PUF60, RAB11B, RAB5C, RAB7A, RAC1, RAC2, RALY, RAN, RAP1A, RAP1B, RASGRP2, RASSF4, RASSF5, RBIS, RBM3, RBM4, RBM8A, RBMX, RBX1, RCSD1, REEP5, RELA, RER1, REX1BD, RFTN1, RGS10, RGS19, RHOA, RHOF, RHOG, RNASEK, RNASET2, RNF181, RNF213, RNF7, RNPS1, RPA3, RPL10A, RPL15, RPL22L1, RPL23, RPL23A, RPL24, RPL26, RPL27, RPL27A, RPL31, RPL36AL, RPL37A, RPL38, RPN2, RPP21, RPS10, RPS16, RPS17, RPS19BP1, RPS20, RPS27L, RPS6, RTRAF, S100A11, S100A13, SAP18, SARAF, SASH3, SAT1, SAT2, SCAND1, SCP2, SDHC, SEC11A, SEC61A1, SEC61B, SEC61G, SELENOF, SELENOH, SELENOP, SELENOT, SELENOW, SELL, SEM1, SEPTIN1, SEPTIN6, SEPTIN7, SEPTIN9, SERBP1, SERP1, SERPINA1, SERPINB1, SET, SF3B1, SF3B2, SF3B5, SF3B6, SFPQ, SH3BGRL, SH3BGRL3, SHISA5, SIPA1, SIVA1, SKP1, SLC25A3, SLC25A39, SLC25A5, SLC25A6, SLIRP, SMARCB1, SMDT1, SMIM26, SMIM29, SMIM7, SNRNP200, SNRPA, SNRPB, SNRPC, SNRPD1, SNRPD2, SNRPD3, SNRPE, SNRPF, SNRPG, SNRPN, SNU13, SNX1, SNX17, SNX3, SNX5, SOD1, SOD2, SON, SORD, SPARC, SPCS1, SPCS2, SPIB, SPINT2, SQSTM1, SREBF2, SRI, SRP14, SRP9, SRSF11, SRSF3, SRSF5, SRSF7, SSBP1, SSR1, SSR2, SSR3, SSU72, ST13, ST6GAL1, STARD7, STAT1, STK17B, STMN1, STMP1, SUB1, SUMO1, SUMO2, SUMO3, SUN2, SUPT4H1, SUSD3, SVIP, SYF2, SYNGR2, SYPL1, SZRD1, TADA3, TAGLN2, TALDO1, TAP1, TAPBP, TBC1D10C, TBCA, TBCB, TCF7, TCL1A, TCP1, TEX264, TIMM10, TIMM13, TIMM8B, TKT, TLE5, TLN1, TMA7, TMBIM4, TMBIM6, TMC6, TMC8, TMED10, TMED3, TMED4, TMED9, TMEM14C, TMEM176B, TMEM219, TMEM230, TMEM256, TMEM258, TMEM59, TNFAIP8, TNFRSF14, TNIP1, TOMM20, TOMM5, TOMM6, TOMM7, TPI1, TPM3, TPO, TPP1, TRA2B, TRAPPC1, TRAPPC2L, TRIM28, TRMT112, TSPAN3, TSTD1, TUBA1B, TUBB, TUBB4B, TUFM, TXN, TXNDC17, TXNL1, TXNL4A, UBA1, UBB, UBE2D2, UBE2D3, UBE2I, UBE2L6, UBL5, UBXN1, UCP2, UFC1, UQCC5, UQCR10, UQCR11, UQCRB, UQCRC1, UQCRC2, UQCRFS1, UQCRH, UQCRQ, UXT, VAMP8, VAPA, VASP, VCAM1, VCP, VDAC1, VDAC2, VMP1, VOPP1, VPREB3, VPS28, VPS29, VSIR, WARS1, WBP1, WBP2, WDR1, WDR83OS, WFDC2, WIPF1, XRCC5, XRCC6, YBX1, YPEL3, YPEL5, YWHAB, YWHAE, YWHAQ, YWHAZ, ZFAND6, ZFP36L1, ZNF706
Column: 41467_2024_50192_MOESM10_ESM.xlsx-I1-gene

Genes (230): ADGRG1, AK1, ALDH1A1, ALOX5AP, APLP2, APP, ARHGAP45, ARHGDIB, ARHGEF1, ASAH1, ASS1, ATP1A1, ATP1B1, BEX2, BEX3, BSG, BTG1, C16orf89, C1QB, CALR, CAV2, CCL18, CCL21, CD19, CD22, CD24, CD247, CD37, CD3D, CD3E, CD48, CD52, CD53, CD63, CD69, CD79A, CD79B, CD9, CD99, CDH1, CKB, CLDN3, CLDN4, CLDN7, CLIC3, CLU, COL23A1, CORO1A, COX7A1, COXFA4, CPQ, CR2, CRABP1, CRIP2, CRYAB, CSK, CTSB, CXCL13, CXCL14, CXCR4, CYBRD1, CYSTM1, DAPL1, DDR1, DENND2D, DGKA, DIO2, DMKN, DSTN, ECRG4, EPCAM, ETS1, EVL, FCGBP, FCMR, FDCSP, FHL1, FNDC1, FXYD5, GCSH, GIMAP4, GIMAP5, GIMAP7, GLUL, GMFG, GNAS, GPR183, GPSM3, GPX3, GRK2, GZMK, H2AZ1, HCLS1, HLA-DRB5, HOPX, HSBP1, HSP90B1, HSPA5, HVCN1, ID1, ID4, IFI27, IFI6, IFITM3, IGFBP4, IGFBP5, IL16, IL2RG, IL7R, INPP5J, ISLR, IYD, JCHAIN, KCNJ15, KCNJ16, KIF22, KRT18, KRT7, KRT8, LAPTM5, LCK, LCN12, LCP1, LGALS3BP, LIMD2, LSP1, LTB, MATN2, MDK, MGP, MGST1, MGST3, MMP15, MS4A1, MT-ATP6, MT-ND1, MT-ND2, MT-ND3, MT-ND4L, MT-ND5, MT1E, MT1F, MT1G, MT1H, MT1X, MT2A, MTCH1, MXRA7, MYL9, NCF1, NCOR2, NDUFB2, NDUFC2, NINJ1, NPC2, NPNT, NTRK2, NUPR1, OTOS, P4HB, PARM1, PAX8, PCBD1, PCP4, PDIA3, PDZK1IP1, PEBP1, PEBP4, PHPT1, PLAAT4, PLPP3, PPIB, PRDX5, PTGDS, PTPN6, PTPRC, RAC2, RAP1GAP, RASGRP2, RBM47, REEP5, RHOC, RHOH, RPS27L, RPS4Y1, RRBP1, RTN3, S100A1, S100A11, S100A13, S100A14, S100A6, SAT1, SDC2, SELENBP1, SELENOM, SELL, SEPTIN1, SERPINA1, SERPING1, SLC25A29, SLC26A4, SLC26A7, SMAP2, SNTA1, SORD, SPIB, SPINT2, SQSTM1, SRGN, STMN1, TCF7, TCL1A, TFF3, TG, TIMP3, TMC6, TMEM141, TMT1A, TPO, TRAF3IP3, TSHR, TSPAN1, TSTD1, UCP2, UQCC5, VPREB3, WARS1, WFDC2, WIPF1
Column: 41467_2024_50192_MOESM10_ESM.xlsx-I2-gene

Paper: PMC11246508 (part 2 of 3)
